Paper: PMC11523586
Source: Rummagene, which extracts columns of genes from supplementary tables. Genes are given as human symbols even where the study used another organism, and not in the table's order.

Column: 13063_2024_8564_MOESM2_ESM.pdf-6-Section_C_eGFR_30_ml_min_1_73m2
Genes (8): C12orf57 C2 C3 C4A C5 C6 C7 C9
